Paper: PMC6754937
Gene lists read by software from the paper's tables and supplementary files (Rummagene). Names were converted to human gene symbols, whatever the organism studied; row order is not kept.

Column: MI2019-2165918.nxml--Target_gene
Caption: in the GenBank gene sequence design, together with OLIGO v6.6. Sequences are shown in **Table 1**  Nucleotide sequences of primers used for RT-PCR amplificationCaspase1NLRP3ASCGSDMDIL-1βIL-18HMGB1TGF-βCOL1A1PLOD2TIMP1GAPDH
Genes (9): TIMP1, COL1A1, GAPDH, NLRP3, IL1B, IL18, PLOD2, HMGB1, GSDMD
